Paper: PMC10302540 (part 6 of 19)
Gene lists read by software from the paper's tables and supplementary files (Rummagene). Names were converted to human gene symbols, whatever the organism studied; row order is not kept.

Column: mmc6.xlsx-G2_Negative-Names_of_the_transcripts_with_Gi2_-0_015
Caption: Table S6
Genes (473): ABCA13, ACACB, ACADL, ACE2, ACSM2A, ACSM3, ACSS3, ADCY5, ADGRF1, ADGRF3, ADGRV1, ADH1C, ADH6, ADRB1, AIF1L, AK7, AKAP6, AKR1C1, ALB, ALDH1A1, ALDH1L1, ALDH6A1, ALDH8A1, ALDOB, AMBP, AMIGO1, ANGPTL3, ANK3, ANKRD2, ANO5, ANXA9, AQP2, AQP3, AQP4, AQP5, AQP6, AQP7, ARFGEF3, ARHGAP8, ASB5, ASPDH, ASXL3, ATP13A5, ATP1B1, ATP2B2, ATP6V0A4, ATP6V0D2, ATP6V1B1, ATP6V1G3, AZGP1, B4GALNT2, B4GALNT3, BEX1, BEX2, BHMT, BHMT2, BICDL1, BMP7, BSND, BSPRY, BTC, C11orf52, C16orf89, C1orf210, C2orf72, C9, CA10, CA2, CA4, CA8, CALB1, CALCA, CAMSAP3, CASR, CBLC, CBLN2, CCDC178, CCDC198, CCSER1, CD24, CD300LG, CD9, CDC50B, CDH1, CDH16, CDKL1, CDS1, CFAP221, CGN, CHGB, CHMP4C, CKMT1A, CKMT1B, CKMT2, CLCNKA, CLCNKB, CLDN10, CLDN8, CLEC18B, CLEC3B, CLNK, CLTRN, CLUL1, CNGA1, CNKSR1, COBL, COBLL1, COL4A3, COL4A4, COL4A6, CRB3, CRIPTO, CRTAC1, CWH43, CXADR, CYFIP2, CYP17A1, CYP1A1, CYP39A1, CYP3A7, CYP4A11, CYS1, CYSLTR2, DCAF12L1, DDC, DDIT4L, DDX25, DEFB1, DEGS2, DIO1, DMGDH, DMRT2, DMTN, DNASE1, DPP10, DSCAML1, DSP, DUSP9, EFHD1, EGF, ELF5, ELMOD1, ELOVL7, EMX1, EMX2, ENAM, ENPP5, EPB41L4B, EPCAM, EPCIP, EPHX2, EPN3, ERBB4, ERP27, ESRP1, ESRRB, ESRRG, EXPH5, F11, FA2H, FAAH2, FAM131C, FAM149A, FAM151A, FAM169A, FAM184B, FAM222A, FAM3B, FAM47E, FBN3, FBXO2, FGF1, FGF9, FMO5, FOXI1, FOXI2, FOXP2, FREM1, FRK, FRMD7, FUT6, FXYD2, FXYD4, FYB2, GAL3ST1, GAL3ST3, GALNT17, GALR1, GBA3, GCGR, GCNT4, GGT6, GHR, GLIPR1L2, GLYAT, GLYATL1, GPC5, GRAMD1C, GRB14, GRB7, GRHL2, GRIK5, GRIP1, GRM1, GSTA1, HAO2, HEPACAM2, HGD, HLF, HMGCS2, HNF1B, HNF4A, HOGA1, HOOK1, HPGD, HPN, HS6ST3, HSD11B2, HSPA2, HSPB7, HYAL1, HYAL4, ILDR1, INPP5J, IRF6, ITIH5, IYD, KBTBD12, KCNE1, KCNJ1, KCNJ10, KCNJ11, KCNJ13, KCNJ16, KCNJ3, KCNMB2, KCTD16, KDF1, KIF12, KL, KLHDC7A, KLHL32, KNG1, LAMB4, LARGE2, LCN12, LDHD, LIPH, LONRF2, LRIT3, LRP2, LRRC19, LRRN2, MAB21L4, MAL, MAL2, MAP7, MAPK4, MARVELD2, MARVELD3, MCCD1, MFAP3L, MIA2, MPP7, MPPED2, MPV17L, MTTP, MTURN, MUC20, MYO5B, MYO5C, MYRIP, NAP1L2, NAT8, NDRG2, NEBL, NELL1, NEXMIF, NHLRC4, NIPAL1, NME5, NMNAT3, NOS1AP, NOVA1, NPY1R, NR0B2, NR3C2, NRCAM, NSUN7, NTN4, NUP62CL, NWD1, ODAM, OGDHL, OLIG1, OVCH2, OVOL1, OXGR1, PACRG, PAH, PAK6, PAPPA2, PAX2, PCK1, PCP4, PCSK1N, PDE1A, PDE8B, PDZK1, PEG3, PHYHIPL, PIK3C2G, PIP5K1B, PLA1A, PLA2G4F, PLCL1, PLEKHA7, PLEKHB1, PLEKHG4B, PLIN5, PLLP, PLPPR1, POU2AF3, POU3F3, PPM1E, PPP1R1A, PRDM16, PRKAA2, PRKN, PRLR, PROM1, PRR15, PRR15L, PRR35, PRR5-ARHGAP8, PRSS16, PRSS8, PTGER3, PTPN20, PVALB, RAB11FIP4, RAB17, RAB25, RANBP3L, RAP1GAP, RASSF10, RASSF6, RERGL, RGN, RHBG, RHCG, RIC3, RNF128, RNF150, RNF152, RNF180, RNF186, RNF43, RORC, RPS6KA6, RSPH14, SACK1B, SACK1F, SCAND3, SCGB1D2, SCIN, SCNN1A, SCNN1B, SCNN1G, SDR42E1, SEMA6D, SERPINA5, SERPINA6, SGK2, SGPP2, SGSM1, SH3GL2, SHOC1, SIM1, SLAIN1, SLC12A1, SLC12A3, SLC14A1, SLC14A2, SLC16A12, SLC16A7, SLC22A2, SLC25A4, SLC26A7, SLC2A12, SLC34A3, SLC38A11, SLC39A5, SLC3A1, SLC44A3, SLC4A1, SLC4A11, SLC4A4, SLC4A9, SLC5A1, SLC5A12, SLC60A1, SLC6A13, SLC6A16, SLC7A13, SLC9A2, SLC9A3, SLC9A4, SLCO4C1, SMIM24, SOSTDC1, SOWAHA, SOWAHB, SOX6, SPTBN2, SPX, SRARP, SST, STAP1, STUM, STXBP5L, SVOPL, SYNE4, SYT10, SYT13, SYT17, TAGLN3, TFCP2L1, THNSL2, THRB, THSD7A, THSD7B, TINAG, TJP3, TMC4, TMEM125, TMEM171, TMEM174, TMEM178A, TMEM213, TMEM38A, TMEM52B, TMEM61, TMEM72, TMPRSS2, TOX3, TRIM2, TRMT9B, TSPAN7, TTC36, TTR, TYRP1, UBE2QL1, UGT8, UMOD, UNC13C, UNC5D, UPB1, UPP2, USH1C, VAT1L, VEPH1, VWA5B1, WDR72, WNK4, WNT9B, WSCD2, XK, ZDHHC15, ZNF483, ZNF676, ZNF844, ZNF98

Column: mmc6.xlsx-G2_Positive-Names_of_the_transcripts_with_Gi2_0_015
Caption: Table S6
Genes (764): ABLIM3, ACAN, ACAP1, ACP5, ADA, ADAM12, ADAM19, ADAM28, ADAM33, ADAM8, ADAMDEC1, ADAMTS12, ADAMTS14, ADAMTS2, ADAMTS4, ADAMTS7, ADAMTSL4, ADAP2, ADCY7, ADGRE1, ADGRE2, ADGRG3, ADORA3, AEBP1, AHNAK2, AIF1, AIM2, ALDH3B1, ALOX15B, ALOX5, AMZ1, ANGPTL4, ANKRD13B, ANLN, AOAH, APBA2, APBB1IP, APOBEC3C, APOBR, APOC1, APOC2, APOE, AQP9, ARHGAP15, ARHGAP22, ARHGAP30, ARHGAP9, ARL11, ARL4C, ARSI, ASGR1, ASPHD1, ASPM, ATP10A, ATP1A3, ATP8B2, ATP8B3, AURKB, B4GALNT1, BASP1, BATF, BATF3, BCL2A1, BGN, BIRC5, BIRC7, BMAL2, BMP1, BTK, BUB1, C1QA, C1QB, C1QC, C1QL1, C1QTNF6, C1R, C1S, C1orf162, C2, C3, C3AR1, C4A, C5AR1, CACNA2D4, CADM3, CALB2, CALHM6, CAMK2N2, CARD11, CARD9, CARMIL2, CCDC80, CCDC88B, CCIN, CCL18, CCL20, CCL3, CCL4, CCL4L2, CCL5, CCN5, CCNA2, CCNB2, CCNE1, CCR1, CCR2, CCR5, CCR7, CD14, CD163, CD163L1, CD180, CD2, CD209, CD247, CD248, CD27, CD28, CD300A, CD300C, CD300LB, CD300LF, CD33, CD37, CD38, CD3D, CD3E, CD4, CD44, CD48, CD5, CD52, CD53, CD6, CD68, CD7, CD72, CD84, CD86, CD8A, CD96, CDC20, CDC25C, CDC45, CDC6, CDCA2, CDH11, CDKN2A, CDKN3, CDT1, CEACAM21, CEACAM4, CEBPB, CEMIP, CENPA, CENPE, CENPF, CEP55, CFD, CFP, CHI3L2, CHRNA1, CHST11, CHST15, CHSY3, CILP, CILP2, CIMAP1B, CIROZ, CKAP2L, CLEC10A, CLEC2B, CLEC2L, CLEC5A, CLEC7A, CLIC3, CMTM3, CMTM7, CNTNAP1, COL10A1, COL15A1, COL16A1, COL1A1, COL1A2, COL3A1, COL5A1, COL5A2, COL6A1, COL6A2, COL6A3, COL7A1, COL8A2, CORO1A, CORO6, COTL1, COXFA4L3, CPA3, CPA4, CPNE7, CPXM1, CRABP2, CREB3L1, CREB5, CRISPLD2, CRTAM, CRYBB1, CSF1R, CSF2RA, CSF2RB, CSF3R, CST7, CSTA, CTHRC1, CTLA4, CTSK, CTSS, CTSW, CXCL1, CXCL13, CXCL2, CXCL8, CXCL9, CXCR3, CXCR4, CXCR6, CYBA, CYBB, CYP19A1, CYRIA, CYTH4, DAPP1, DCSTAMP, DEF6, DEPDC1, DGKA, DHRS9, DKK2, DLGAP5, DLX1, DLX2, DOCK2, DOK2, DOK3, DPEP2, DPYSL3, E2F2, E2F7, EBI3, ECM1, EIF4EBP1, EMB, EME1, EMILIN1, EMILIN2, EMP3, EPHB2, EREG, EVI2A, EVI2B, EXO1, F12, FAM78A, FAP, FBLN7, FBN2, FBXO41, FCER1G, FCGR1A, FCGR2A, FCGR2B, FCGR2C, FCGR3A, FCHO1, FERMT3, FGD2, FHL3, FKBP10, FLNC, FLRT2, FMNL1, FN1, FNDC1, FOLR2, FOSL1, FOXM1, FPR1, FPR2, FPR3, FSCN1, FUT7, FXYD5, GAL3ST4, GAPT, GAS7, GBP5, GFPT2, GGTA1, GLI3, GLIPR1, GLIPR2, GNA15, GNB4, GPR132, GPR153, GPR183, GPR34, GPR65, GPR84, GPRIN1, GPSM3, GSDMA, GTSE1, GZMA, GZMB, GZMH, GZMK, GZMM, HAMP, HAPLN3, HAS2, HAVCR2, HCK, HCLS1, HCST, HIC1, HJURP, HK2, HK3, HLA-DPA1, HLA-DPB1, HLA-DQA1, HLA-DQA2, HLA-DQB1, HLA-DQB2, HMGA2, HMOX1, HP, HRH1, HRK, HS3ST2, HS3ST3A1, HSPA6, HTR7, HTRA3, ICOS, IFI16, IGDCC4, IGLON5, IGSF21, IGSF6, IKZF1, IL10, IL10RA, IL11, IL12RB1, IL1RN, IL20RB, IL21R, IL2RA, IL2RB, IL2RG, IL32, IL4I1, IL6, IL7R, INHBA, INHBE, IQGAP3, IRF4, ISG20, ISLR, ITGA11, ITGA5, ITGAD, ITGAL, ITGAM, ITGAX, ITGB2, ITK, ITPKA, JAK3, JAML, JCHAIN, KCNAB2, KCNN4, KCTD17, KEL, KIF14, KIF18B, KIF20A, KIF21B, KIF4A, KLHDC7B, KLHL6, KLRB1, KREMEN2, LAG3, LAIR1, LAPTM5, LAT, LAT2, LCP1, LCP2, LGALS1, LGALS9, LGALS9C, LIF, LILRA1, LILRA2, LILRA5, LILRA6, LILRB1, LILRB2, LILRB3, LILRB4, LILRB5, LIMD2, LMNB1, LOX, LOXL1, LOXL2, LOXL3, LPAR5, LRRC15, LRRC25, LRRK1, LSP1, LST1, LTB, LTC4S, LUM, LY6E, LY6H, LY86, LY9, LY96, LYVE1, LYZ, MAGED4, MAP4K1, MARCO, MARVELD1, MAST1, MATK, MCM10, MCUB, MDFI, MDK, MEFV, MEIS3, MELK, MEX3B, MFAP2, MFAP4, MFAP5, MFSD2A, MGAT5B, MICAL2, MILR1, MKI67, MLPH, MME, MMP1, MMP11, MMP14, MMP17, MMP2, MMP7, MMP9, MNDA, MPEG1, MRC1, MRC2, MRGPRF, MS4A14, MS4A4A, MS4A6A, MSC, MSR1, MTCL1, MTHFD2, MXRA8, MYBL2, MYEOV, MYO1F, MYO1G, NABP1, NALCN, NCAPG, NCAPH, NCF1, NCF2, NCF4, NCKAP1L, NDC80, NEK2, NEK6, NFAM1, NIBAN1, NIPAL4, NKG7, NKX3-2, NLRP3, NNMT, NOD2, NPTXR, NRP2, NTM, NUDT11, NUF2, NUMBL, OLFML2B, OLR1, OSBPL6, OSCAR, OSM, OXTR, P2RX7, P2RY6, P3H3, P4HA3, PAQR4, PARVG, PBK, PCOLCE, PDCD1, PDCD1LG2, PDGFRA, PDGFRL, PDLIM4, PDLIM7, PDPN, PEAK3, PERM1, PI15, PIF1, PIK3R5, PIK3R6, PILRA, PIMREG, PITX1, PKMYT1, PLA2G2D, PLA2G7, PLAC8, PLAUR, PLB1, PLCB2, PLEK, PLEKHN1, PLEKHO1, PLEKHO2, PLK1, PLPP2, PLTP, PLXNB3, PODN, PODNL1, POLQ, POSTN, POU2AF1, POU2F2, PPP1R18, PRAM1, PRR7, PRRX1, PSTPIP1, PTGDS, PTHLH, PTPN22, PTPN7, PTPRC, PTPRCAP, PTPRH, PTPRN, PTTG1, PTX3, PXDN, PYCARD, PYCR1, PYGL, PYHIN1, RAB3IL1, RAB42, RAC2, RAD54L, RASA3, RASAL3, RASGRF1, RASGRP4, RASSF2, RASSF5, RCN3, RELT, RFX8, RGS1, RGS10, RGS17, RGS18, RGS19, RHOH, RIMBP3, RIN1, RIN3, RNASE2, RNASE6, ROR2, RRM2, RUBCNL, RUMY2, RUMY4, RUNX1, RUNX2, RUNX3, S100A3, S100A8, S100A9, S1PR2, SAA1, SAA2, SACS, SASH3, SCG2, SCG5, SCIMP, SDC3, SDS, SECTM1, SELPLG, SEMA3A, SEMA7A, SERPINA3, SERPINE1, SERPINF1, SERPINH1, SEZ6L2, SFN, SH2D1A, SH2D2A, SH2D5, SH3BP1, SH3PXD2B, SH3RF3, SIGLEC1, SIGLEC10, SIGLEC14, SIGLEC7, SIGLEC8, SIGLEC9, SIRPB2, SIRPG, SIT1, SKA1, SKA3, SLA, SLA2, SLAMF1, SLAMF6, SLAMF7, SLAMF8, SLC11A1, SLC16A3, SLC17A9, SLC1A3, SLC24A3, SLC2A3, SLC2A5, SLC37A2, SLC38A5, SLC7A7, SLC9A9, SLCO2B1, SNAI1, SNAI2, SNX20, SOCS3, SOX11, SPC25, SPEG, SPHK1, SPI1, SPN, SPOCD1, SPON2, SPSB1, SRPX, SSC5D, ST8SIA4, STAB1, STAC3, STAT4, STC2, STEAP3, SYNC, TASL, TBC1D10C, TDO2, TFR2, TGFBI, THBS2, THEMIS2, TICRR, TIGIT, TIMP1, TIPE2, TLR7, TLR8, TM4SF19, TMC8, TMEM119, TMEM121B, TMEM156, TNFAIP2, TNFAIP6, TNFRSF18, TNFRSF1B, TNFRSF9, TNFSF13B, TNFSF8, TNFSF9, TOP2A, TOX2, TPSAB1, TPSB2, TPX2, TRABD2A, TRAT1, TREM1, TREM2, TREML2, TRIB3, TRIM36, TRIM67, TROAP, TRPM2, TRPV2, TTYH3, TUBB3, TWIST1, TYMP, TYROBP, UBASH3A, UBE2C, UHRF1, UNC13D, UNC5A, VAV1, VAX2, VCAN, VCX3A, VENTX, VGF, VIM, VMO1, VSIG4, WAS, WDFY4, WNT5B, XIRP1, ZAP70, ZBP1, ZFHX4, ZNF469, ZNF683

Column: mmc6.xlsx-G3_Negative-Names_of_the_transcripts_with_Gi3_-0_02
Caption: Table S6
Genes (455): ABCA13, ABI3BP, ACAN, ACE, ACE2, ACKR1, ACP3, ACP5, ACSM2A, ACTBL2, ACTG2, ADAMDEC1, ADAMTS12, ADAMTS18, ADAMTSL1, ADCYAP1, ADGRF1, ADGRF5, ADGRG2, ADGRG6, ADGRV1, ADH1C, ADH4, ADH6, ADTRP, AGT, AKR1C1, AKR1C2, AKR1C3, ALCAM, ALDH1A2, ALDH1A3, ALDOB, ALPK2, ANK1, ANO4, ANPEP, AOX1, APCDD1, APOB, AQP1, AQP3, AQP6, AQP7, AR, AREG, ARHGEF26, ARL14, ART5, ASB5, ASCL4, ASPG, ATP13A5, ATP6V1C2, ATP6V1G3, ATP8A2, ATP8B4, AVPR1A, AZGP1, B4GALNT2, BAMBI, BANK1, BHMT, BMP7, BMPR1B, BNC1, BPIFA2, C12orf75, C4A, C6, C7, C7orf57, CACNB2, CADM3, CALB1, CAMK1G, CAPN13, CAPN6, CCBE1, CCDC68, CCDC80, CCKAR, CCL18, CCL21, CCL22, CCNA1, CD1E, CD79A, CDC20B, CDH12, CDH2, CDH22, CDH6, CDHR5, CES1, CFAP90, CFB, CFTR, CHGB, CHI3L2, CHIT1, CHRDL1, CHRM1, CLDN1, CLDN11, CLDN16, CLDN2, CLIC5, CLNK, CNGA1, CNGB1, CNGB3, CNTFR, CNTN4, CNTNAP3, CNTNAP5, COCH, COLEC12, COMP, CR1, CR2, CRB2, CRTAC1, CTSV, CTTNBP2, CUBN, CXCL8, CYP1A1, CYP1A2, CYP24A1, CYP3A4, CYP3A7, CYP4A11, CYP4F3, CYP8B1, CYSLTR2, CYTIP, DCAF12L1, DCAF12L2, DCHS2, DDC, DDN, DEFB132, DGKI, DIO1, DIO2, DLG2, DMRT2, DNAH11, DOCK3, DPP10, DPYS, DUSP4, EBF2, EDIL3, EHF, EIF5A2, ELAPOR2, ELAVL2, ENPP1, ENPP6, ENTPD2, EPHA6, ERP27, F5, FABP4, FAM135B, FAM151A, FAM169A, FAM184B, FAP, FBN3, FCAMR, FER1L6, FERMT1, FGF1, FGF12, FGF7, FMN2, FMO1, FOXI1, FOXI2, FOXP2, FTCD, FUT6, FXYD3, FZD10, FZD7, GALNT17, GALR1, GASK1B, GBA3, GCNT1, GDA, GDPD5, GJB2, GLDN, GLOD5, GLYAT, GPC6, GPR87, GPRC5A, GPRC6A, GRIK1, GSTA1, GXYLT2, HAO2, HAP1, HCAR1, HEPACAM2, HNF4A, HNF4G, HPD, HS6ST3, HSD11B1, HTR3B, HYAL4, IGF1, IGF2BP2, IGSF1, IGSF11, IGSF9, IL12RB2, IL20RA, INSRR, IRAG1, ITGB3, ITIH5, ITM2A, IYD, JCHAIN, KBTBD12, KCNK15, KCNMB2, KIAA1210, KLK6, KMO, KRT17, KRT7, KRT80, KRTAP5-8, KYNU, LAMB4, LAMP5, LGALS2, LHX9, LIMS3, LIPH, LMX1B, LOX, LRAT, LRCH2, LRFN2, LRFN5, LRP2, LRRC15, LRRC31, LTF, LYPD6, MAB21L3, MAG, MAGED4B, MAP1B, MAPT, MEIS1, MISP, MLIP, MMP28, MMP9, MMRN1, MOG, MRGPRF, MT1H, MTUS2, MUC20, MUC4, MUCL1, MYO1H, MYOM3, MYRIP, NAT8, NCALD, NCCRP1, NDNF, NECAB2, NEURL1, NIPAL1, NKX6-1, NLGN4X, NLRP2, NOX4, NPHS1, NRG3, NRXN3, NTNG1, NTRK2, NUGGC, NXPH2, OGN, OR1L8, OXGR1, PAH, PAK5, PALM2AKAP2, PAPPA2, PCDH18, PCDHA11, PCDHA12, PCDHGA2, PCDHGA3, PCDHGA4, PCDHGA9, PCDHGB2, PCK1, PDE1C, PDPN, PDZD2, PDZRN4, PHACTR3, PHYHIP, PIK3C2G, PIP, PIPOX, PKIA, PLA2G4A, PLA2G7, PLCE1, PLCH1, PLCL2, PLCXD3, PLEK2, PLP1, PLXNC1, PNPLA1, POSTN, POU2AF2, PPM1E, PPP1R14C, PPP4R4, PRMT8, PROM1, PRSS12, PRSS16, PRUNE2, PTN, PTPRD, PTPRO, PURG, QPCT, RAB27B, RARRES1, RBBP8NL, RBP4, RELN, RHOXF2B, RIMS1, RIMS2, RIMS4, RNF183, RNF186, RORB, RSPO3, RYR3, S100A2, SAA2, SCARA5, SCG3, SCGB2A1, SCGN, SCN9A, SDC2, SEMA3C, SERTAD4, SFRP2, SFRP4, SFTPB, SH3RF2, SHISA2, SHISAL1, SHOC1, SIX1, SLC13A3, SLC14A2, SLC16A12, SLC1A2, SLC23A1, SLC24A2, SLC26A4, SLC26A7, SLC28A1, SLC34A3, SLC35F3, SLC38A8, SLC44A4, SLC4A1, SLC4A9, SLC5A1, SLC5A12, SLC6A20, SLC6A4, SLPI, SMCO3, SMIM24, SMOC1, SNAP25, SNCAIP, SPARCL1, SPINK1, SPINK7, SPSB4, STAB2, STAC2, STAP1, STRA6, STXBP5L, STXBP6, SULF1, SUSD3, SYN2, SYT10, SYT6, TAGAP, TARP, TBX1, TBX15, TESPA1, TFAP2C, THBS1, THRSP, THSD7B, TIMD4, TMC5, TMEM174, TMEM255A, TMEM74, TMPRSS11A, TNFRSF11B, TNIK, TPRG1, TRPC3, TSPAN2, TTR, UGT2A1, UNC5D, UNC80, VIPR2, VNN1, VWA2, VWA5B1, WFDC2, WNT2, WSCD2, XPNPEP2, ZFP57, ZNF536

Column: mmc6.xlsx-G3_Positive-Names_of_the_transcripts_with_Gi3_0_02
Caption: Table S6
Genes (49): ABTB3, AKR7A3, ANKRD34B, CA10, CCDC178, CLDN14, COL4A6, CYP4B1, CYS1, DLGAP3, DUSP9, EMX1, ENTREP2, F11, FRAS1, FRMPD1, GCGR, GPR162, GSTM1, GSTM2, GSTM3, IHH, KCNJ10, KCNJ16, KCNJ3, KCP, KLK1, L1CAM, LAMA1, LGI3, LRP1B, NALF1, NEFL, NT5M, PALM3, PLPPR1, PRODH, PTGFR, RTN4RL1, SALL1, SHC3, SHISA3, SLC19A3, SLC22A2, SLC52A1, TENT5B, TMEM52B, TRIM67, TSPAN10

Column: mmc6.xlsx-G4_Negative-Names_of_the_transcripts_with_Gi4_-0_02
Caption: Table S6
Genes (304): ABCA8, ACADL, ACP5, ACTRT3, ADAM28, ADCY5, ADD2, ADGRG5, ADH4, ADM2, ANO4, ANO9, APLNR, APOC1, APOC2, APOE, ARL14, ASB11, ASB9, ASPG, ATP10B, BARX2, BCL2L10, BICDL2, BIK, BNIP5, BSPRY, C2CD4B, C3, CA4, CAPN13, CARD11, CCL14, CCL19, CCL20, CCL22, CCNI2, CCR7, CD164L2, CD207, CD22, CD300LB, CD300LF, CD300LG, CD3D, CD3E, CD48, CD5, CD6, CD86, CD8A, CDC42BPG, CDC50B, CDH16, CDH3, CEACAM1, CGN, CHD5, CHIA, CHL1, CHRM1, CIMAP1B, CKMT1A, CLCNKB, CLDN3, CLDN7, CLEC2L, CLEC4F, CLEC7A, CLEC9A, CLNK, CNGB1, CPXM2, CRACR2B, CRH, CRHBP, CSF2RA, CTSW, CX3CL1, CX3CR1, CXCL10, CYP3A4, CYP3A7, DAPP1, DHRS2, DNASE1, DNASE1L3, DOCK2, DPEP2, DUOX1, DUOX2, DUSP8, EBF2, EFHD1, EHF, EMX1, ENTPD2, EPCAM, EPPK1, EPS8L1, EPSTI1, ERBB3, ERBB4, ESPN, F7, FA2H, FBP1, FCER1A, FCGR2B, FCN3, FMO3, FOLR1, FOSB, FOXF1, FREM2, FRMPD1, FUOM, FUT1, FXYD3, GAPT, GCGR, GGT6, GLOD5, GPR55, GPX2, GRHL2, GRIP1, GSTA3, HAAO, HAVCR2, HCAR3, HLA-DOA, HLA-DOB, HLA-DPA1, HLA-DPB1, HLA-DQA1, HLA-DQA2, HLA-DQB1, HLA-DQB2, HLA-DRA, HMGCS2, HS6ST3, HSD11B2, HSPB8, IGSF6, IHH, IL1B, IL32, INSYN1, ITGAM, ITGAX, ITGB6, IYD, JCHAIN, KCNJ10, KCNQ1, KLB, KLHDC7B, KLHL6, KLK1, KLK15, KLK3, KLK4, KNG1, KRT19, KRT7, KRTAP5-1, KRTCAP3, LAD1, LGI3, LILRA4, LILRB4, LRFN5, LRRC52, LTK, LY86, LY9, LYZ, MACC1, MAOA, MAPK4, MARVELD3, MASP1, MCCD1, MFSD6L, MNDA, MPEG1, MRAP2, MYCN, MYO7A, NACAD, NCF1, NCKAP1L, NDRG4, NEURL3, NINJ2, NKD2, NR0B2, NRK, OLIG1, OLR1, OSM, OTOA, OVOL1, OXER1, PAH, PALM3, PAX2, PCDH7, PDE11A, PGR, PI16, PIGR, PIK3C2G, PIK3R5, PIP, PLA2G4F, PLA2G7, PLD4, PLEKHH2, PLLP, PLPPR1, PPP1R1B, PRR15, PRR15L, PRSS8, PSCA, PSG4, PSG5, PSG9, PTGER3, PTGES, PVALB, PYY, RAB25, RGS1, RHBG, RHCG, RHOV, RND1, SAA2, SACK1F, SALL1, SCGB2A1, SCUBE1, SCUBE2, SDK2, SDS, SELE, SELP, SELPLG, SFTPB, SHOC1, SIDT1, SIGIRR, SIGLEC8, SLAMF7, SLC1A2, SLC22A2, SLC26A9, SLC30A2, SLC39A2, SLC3A1, SLC49A3, SLC52A3, SLC6A2, SLCO2A1, SOWAHA, SPATA17, SPATA18, SPINK1, SPN, SPON2, SSTR5, ST6GALNAC2, STEAP4, SYT13, SYT7, TACSTD2, TBATA, TBXAS1, TG, TLR10, TLR7, TMC5, TMEM45B, TMEM52B, TNS4, TREM2, TRIM50, TRPC3, TRPM6, TTC22, TTC9, TTLL6, TYMP, UBD, UGT1A6, VAV1, VAX2, WDFY4, ZG16B, ZNF683, ZNHIT2

Column: mmc6.xlsx-G4_Positive-Names_of_the_transcripts_with_Gi4_0_01
Caption: Table S6
Genes (863): ABCA13, ABI3BP, ABTB3, ACBD7, ACTN1, ADAM12, ADAM33, ADAMTS12, ADGRB2, ADGRG2, ADGRL1, ADGRV1, ADORA1, ADRB2, AFF3, AK5, AK8, AKAP3, AKNAD1, ALDH1A2, ALDOC, ALKAL1, AMH, AMIGO3, AMPH, ANKRD31, ANKRD36, ANKRD36B, ANKRD37, ANKS1B, ANLN, AOX1, AP3B2, APCDD1, APCDD1L, APLP1, APOB, AQP2, AQP5, AQP6, ARB2A, ARHGAP11A, ARHGAP11B, ARHGAP28, ARHGAP33, ARHGEF39, ARMCX2, ARSK, ASCL1, ASF1B, ASIC1, ASIC3, ASPM, ASTN2, ATAD2, ATP13A5, ATP2B2, ATP8B3, AURKB, AXIN2, AZGP1, B3GAT1, B4GALNT1, B4GALNT4, B9D1, BAMBI, BCAN, BDNF, BEX1, BEX3, BHMT, BICD1, BIRC5, BLM, BMP7, BNC2, BPIFA2, BRCA1, BRCA2, BRD8, BRIP1, BRIX1, BRME1, BRSK1, BRSK2, BTF3, BUB1, BUB1B, C14orf132, C18orf54, C1QL1, C1QL4, C1QTNF3, C21orf58, C5, C5orf34, C9orf43, CADPS, CALCB, CALN1, CAMK2N2, CAPN6, CAPN8, CAVIN4, CBLN2, CBX2, CCDC13, CCDC144A, CCDC169, CCDC18, CCDC74A, CCDC74B, CCKAR, CCNA2, CCNB1, CCNB2, CCNE2, CCNF, CDC20, CDC20B, CDC25A, CDC25B, CDC25C, CDC45, CDC6, CDC7, CDCA2, CDCA3, CDCA5, CDCA7, CDCA7L, CDCA8, CDCP1, CDH2, CDK1, CDKL3, CDKN3, CDNF, CELSR3, CEMIP, CENPA, CENPE, CENPF, CENPH, CENPI, CENPK, CENPP, CENPU, CENPW, CEP19, CEP55, CEP72, CEP97, CERCAM, CFAP20DC, CFAP210, CFAP251, CFAP300, CFAP43, CFAP44, CFAP53, CFAP91, CFAP96, CHGB, CHRDL1, CHRNA5, CIMAP1D, CIP2A, CKAP2, CKAP2L, CKM, CKS1B, CLDN10, CLDN11, CLDN16, CLDN2, CLGN, CLIP2, CLMP, CLSPN, CMSS1, CNIH3, CNNM1, CNTFR, CNTN4, COL24A1, COL26A1, COL27A1, COL6A6, COL7A1, COLEC12, COLGALT2, CORIN, CORO6, CPAP, CPB1, CPEB1, CPLANE1, CPS1, CRISPLD1, CRTAC1, CSPG5, CTSV, CTXN2, CYP1A1, CYP1A2, CYP26A1, CYP26B1, CYP26C1, CYSLTR2, DCBLD2, DDIAS, DDIT4L, DDR2, DEPDC1, DEPDC1B, DGKI, DHFR, DIRAS2, DISP2, DISP3, DKK1, DLG4, DLGAP5, DLL1, DMC1, DNA2, DNAAF11, DNAAF19, DNAAF3, DNAH5, DNAH9, DNAI1, DNAI4, DNAJC18, DNASE1L2, DOCK3, DPF1, DPP10, DPYSL5, DRC3, DSCC1, DTL, DZIP1, DZIP1L, E2F2, E2F7, E2F8, ECT2, EFEMP1, EFNA5, EIF4EBP1, EIF5A2, ELAPOR2, EME1, ENHO, ENO2, ENO3, ENPP1, EPHA6, EPHB1, EPHB2, EPHB3, ERCC6L, ESCO2, ESPL1, ESPNL, ESRRB, ETV1, ETV4, EXO1, EXOSC5, EXOSC7, EZH2, FABP6, FADS1, FADS2, FAM111B, FAM161A, FAM216A, FAM217B, FAM90A1, FANCA, FANCB, FANCD2, FANCE, FANCI, FAT3, FBN1, FBN2, FBXL2, FBXO40, FBXO41, FBXO43, FGFR1, FGFR4, FIBIN, FKBP10, FLRT3, FOXD1, FOXD4, FOXD4L1, FOXM1, FOXN4, FOXP2, FOXQ1, FRG2C, FRMD6, FRMD7, FSD2, FSTL4, FZD10, FZD2, FZD7, G3BP1, GABRB3, GALNT14, GALNT9, GAS1, GBE1, GCNT1, GDA, GDF1, GGH, GINS1, GINS4, GJB5, GJD2, GLDC, GLDN, GLI3, GLIPR1L2, GLRB, GNAI1, GNB3, GNMT, GOLGA7B, GPC4, GPR135, GPR155, GPR156, GPR19, GPRIN1, GPX8, GREM1, GRIK1, GRPEL2, GTSE1, GXYLT2, H1-3, H1-4, H2AC11, H2AC15, H2AC6, H2AC8, H2BC11, H2BC5, H3C10, H3C6, H3C8, H4C8, HACD1, HAP1, HAPLN1, HASPIN, HAUS6, HELLS, HES7, HFM1, HJURP, HLTF, HMMR, HOGA1, HOXB4, HOXB5, HP, HROB, HS6ST2, HSD11B1, HSD17B2, HSF2BP, HYAL4, IFT172, IFT56, IFT80, IGDCC4, IGSF11, IL20RB, IMPDH2, INHBE, INSC, INSRR, INSYN2A, IQGAP3, IRX2, IRX6, ITGA11, IZUMO4, JADE2, JPH1, KCNG1, KCNK15, KCNMB2, KCNN2, KCNS3, KCTD16, KHDC1, KIF11, KIF14, KIF15, KIF18A, KIF18B, KIF20A, KIF20B, KIF23, KIF24, KIF26B, KIF27, KIF2A, KIF2C, KIF4A, KIF4B, KIF7, KIFC1, KIZ, KLHL34, KNL1, KNSTRN, KPNA2, KSR2, KY, KYAT1, LAMA2, LARS1, LEKR1, LGI2, LHFPL4, LIG1, LMBRD2, LMNB1, LMO3, LNP1, LOX, LOXL4, LRCH2, LRIG1, LRIG3, LRP8, LRRN4CL, LRRTM2, LTB4R, LZTFL1, MACF1, MAD2L1, MAGED4, MAGED4B, MANEAL, MAP1B, MAP3K15, MAP7D3, MBLAC2, MC1R, MCM10, MCM2, MCM6, MCM7, MCM8, MEIS1, MELK, MELTF, MESP1, MIPOL1, MKI67, MLANA, MLF1, MMP1, MMP17, MND1, MNS1, MOG, MORN1, MPDZ, MPP2, MPP4, MRAS, MRNIP, MRPS27, MT1X, MTBP, MTURN, MTUS2, MUCL1, MYBL1, MYBL2, MYL6B, MYLK2, NADK2, NALCN, NCAPG, NCAPG2, NCAPH, NCS1, NDC1, NDC80, NDUFAF2, NECAB1, NEIL3, NEK2, NHP2, NKX6-1, NLGN2, NLRP11, NME1-NME2, NOG, NOVA1, NPAS2, NPM1, NRG3, NSA2, NT5DC2, NTM, NTNG1, NUF2, NUP155, NUSAP1, NWD1, OIP5, ONECUT2, ORC1, OTULINL, OXCT1, P2RX6, PABPC1, PAK5, PARPBP, PBK, PCDHA11, PCDHA12, PCDHA2, PCDHA5, PCDHA6, PCDHA8, PCDHB12, PCDHB13, PCDHB14, PCDHB16, PCDHB5, PCDHB7, PCDHB8, PCDHB9, PCDHGA1, PCDHGA2, PCDHGA3, PCDHGA4, PCDHGA5, PCDHGA6, PCDHGA7, PCDHGA8, PCDHGB1, PCDHGB2, PCDHGB3, PCDHGB4, PCDHGB5, PCDHGC3, PCDHGC5, PCLAF, PCP4, PCSK6, PCYOX1L, PDE1C, PDE3B, PDGFRL, PEG10, PELI2, PFKFB4, PGAP4, PGM5, PHF19, PHF21B, PHGDH, PI15, PIANP, PIF1, PIMREG, PIP5KL1, PKMYT1, PLAAT1, PLCB4, PLCXD3, PLEKHG4B, PLK1, PLK4, PLOD2, PNMA8A, POC1A, POLD2, POLE2, POLQ, POLR1E, POLR3G, PPARGC1B, PPFIA4, PPP1R14C, PPP1R1A, PPP4R4, PRC1, PRDM5, PRIM1, PRKAR2A, PROX1, PRR11, PRTG, PRUNE2, PSAT1, PSIP1, PSRC1, PTCD2, PTK7, PTN, PTPRD, PTPRH, PTPRN, PTPRS, PTPRU, PTTG1, PTX3, PURG, RAB3B, RACGAP1, RAD18, RAD51, RAD51AP1, RAD54B, RAD54L, RANBP3L, RASA2, RBL1, REEP2, RELN, RFC3, RFC4, RFESD, RFX3, RGMB, RGS17, RGS7, RHOXF2B, RIBC2, RICTOR, RIMS1, RNASEH2A, RND2, RNF157, ROR1, RPGRIP1L, RPL15, RPL22L1, RPL24, RPL32, RPL35A, RPL37, RPS14, RPS23, RPS6KA5, RPSA, RRM2, RSPH1, RSPO3, RSRC1, RUMY1, RUMY2, RUMY4, RUVBL1, RYR2, S100A1, S100A5, SACK1D, SALL2, SAMD11, SAXO2, SCG3, SCG5, SCML2, SCN8A, SCN9A, SCRT1, SEMA3C, SEZ6L, SFRP2, SFRP4, SGO1, SGO2, SH2D5, SH3TC2, SHCBP1, SHISA2, SHISA9, SHISAL1, SIGLEC15, SIK1, SIM2, SKA1, SKA3, SKP2, SLC12A1, SLC12A5, SLC14A1, SLC14A2, SLC1A1, SLC24A2, SLC26A2, SLC26A6, SLC2A1, SLC34A2, SLC35F3, SLC35G1, SLC35G2, SLC38A8, SLC44A5, SLC4A5, SLC4A8, SLC4A9, SLC7A1, SLC7A2, SLC9A3, SLF1, SLITRK4, SLITRK6, SMC2, SMC4, SMOC1, SMPX, SMYD3, SNAP25, SNRPN, SNURF, SOX11, SPAG5, SPAG8, SPATA24, SPATA4, SPC24, SPC25, SPDL1, SPEF1, SPEF2, SPIN4, SPINK2, SPTLC3, SRFBP1, SRPX, SRPX2, SRRM4, ST6GAL2, STAB2, STEAP1, STIL, STK26, STMN1, STXBP5L, STXBP6, SUGCT, SUSD4, SUSD5, SYCE2, SYN1, SYT1, TACC3, TAGLN3, TBC1D32, TCF19, TCOF1, TEDC2, TENM1, TENM4, TEX15, TFDP2, TFRC, THAP2, THOC3, TICRR, TK1, TLCD3B, TLL2, TLN2, TMED7-TICAM2, TMEM145, TMEM158, TMEM169, TMEM232, TMEM237, TMEM38B, TMEM45A, TMEM63C, TMEM97, TMPRSS11D, TMPRSS3, TMSB15A, TMSB15B, TNFRSF11B, TOP2A, TPX2, TRAIP, TRDN, TRIM59, TRIP13, TRO, TROAP, TRPC1, TSEN2, TTC23L, TTK, TYMS, UAP1, UBE2C, UBE2S, UBE2T, UBXN7, UHRF1, ULK4, UNC5D, UPK3BL1, VEPH1, VGF, VLDLR, VSTM4, VWA2, WASF1, WASF3, WDHD1, WDR17, WDR19, WDR31, WDR54, WDR62, WDR70, WDR76, WHRN, WNT2, WNT7B, WSCD2, XK, XKR5, XRCC2, XTBD1, XYLB, YJEFN3, ZBED8, ZBTB12, ZGRF1, ZMYND10, ZNF367, ZNF385D, ZNF391, ZNF492, ZNF519, ZNF619, ZNF682, ZNF695, ZNF98, ZRANB3, ZSCAN23, ZWINT

Column: mmc6.xlsx-G5_Negative-Names_of_the_transcripts_with_Gi5_-0_02
Caption: Table S6
Genes (129): ADAMTS17, ADGRA1, ALDOB, AQP2, ASPDH, ASPG, ATP1A3, ATP6V1G3, B3GNT4, BCAN, BDKRB1, BMP7, BRICD5, C19orf33, C1QTNF4, C2orf72, CABP1, CALB1, CDA, CELF5, CES3, CFAP73, CITED1, CLDN9, CLEC18A, CLEC18B, CLEC18C, CLEC2L, CLVS1, CNFN, CNTFR, COL9A3, CRABP1, CRB2, CRH, CRLF1, CYP1A1, DDN, DES, DHRS2, DNM1, DOC2A, EEF1A2, ELF5, EPHX3, FBN3, FBXL16, FITM1, FOXI1, FSD1, FTCD, FUOM, FXYD4, GALNT17, GALNT9, GDAP1L1, GPR68, GRIK5, GSDMB, H2AC18, H2AC8, HNF4A, INHA, IQCN, ISYNA1, ITGA2B, KCNN1, KLK2, LCN12, LIME1, LTK, MLXIPL, MROH7, MSANTD1, MT1G, MT1H, MT1X, MT2A, MT3, MUC6, NAT14, NDRG4, NECAB2, NELL1, NOXO1, NPFF, PBX4, PCBP3, PCSK9, PGAM2, PKP3, PLCH2, PLEKHG4B, PNMA3, PNMT, PRR35, PRSS27, PTGES, RARRES2, RBBP8NL, REEP2, RGL4, RHBDL1, SALL4, SCGB1D2, SLC13A3, SLC23A3, SLC24A5, SLC25A34, SLC34A3, SLC4A1, SLC9A3, SPEG, SPINK7, SPMIP5, SRARP, SRCIN1, SRRM3, SULT2B1, SYCE1L, SYNC, TBATA, TBC1D3C, TFAP2C, TMEM151A, TUBB3, UMOD, ZNF536, ZNHIT2

Column: mmc6.xlsx-G5_Positive-Names_of_the_transcripts_with_Gi5_0_02
Caption: Table S6
Genes (125): ABCA8, ADAMTSL3, AOAH, APOOL, ARFGEF3, ASAH2B, ASXL2, ATE1, ATP2C2, AVPR1A, BICC1, BMAL2, BNC1, BROX, BTBD8, BTC, C2CD4A, C3, CACNA2D1, CCDC178, CCNT1, CD163, CD274, CD84, CDKL5, CERS6, CFAP126, CLOCK, CPA3, CRIP3, CXADR, CYBB, CYS1, DDI2, DENND1B, DOCK2, DPP4, EGFL6, ERN1, EXOC6B, FMN1, FNIP2, FPR1, FREM2, GAS2L3, GOLIM4, GPATCH11, GPRIN3, GTF2A1, HACD2, HIPK3, HPSE, IL2RA, IL36R, IL6ST, IL7R, IPMK, ITGA2, ITGA8, KCNA3, KLK1, LATS1, LCOR, LEPROT, LILRB4, LIMS1, LMBRD2, LNPEP, LPP, MACF1, MAN2A1, MBNL3, MGAT5, MIA2, NBEAL1, NCOA2, NFATC2, NHLRC2, NHSL2, NIPAL2, PAPPA2, PARD3B, PCDH17, PDE3A, PDE3B, PDZD8, PIGR, PIK3C2G, PKHD1, PLS1, PLXNC1, PPM1L, PREX2, PRKAR2A, PRKG1, PRLR, PRR11, RAB27B, RABGAP1L, RAPGEF6, RASSF6, REL, SERINC5, SIGLEC8, SIM1, SLC16A7, SLC1A3, SMIM43, SPATA13, SPP1, STAC, STRN, SUCNR1, TAOK1, TLR7, TNFSF15, TPSAB1, UGCG, UGT1A6, UHMK1, USP12, VWDE, ZDHHC20, ZMAT3, ZNF486

Column: mmc6.xlsx-G6_Negative-Names_of_the_transcripts_with_Gi6_-0_02
Caption: Table S6
Genes (172): ABCA13, ABCA4, ACER2, ACTBL2, ADAMTS18, ADTRP, AHNAK2, AKR1B1, AKR1C1, AKR1C2, ALDH1A3, ANGPT2, AQP6, ATP2A3, B3GNT3, B4GALNT2, BCAS1, BMP6, BMPR1B, C2orf72, C9orf152, CA8, CALCA, CAPS, CBLN2, CCNI2, CCNP, CD36, CDH4, CDKN2B, CHST6, CLDN9, CLEC2L, CNNM1, COL25A1, CREG2, CRIPTO, CRIPTO3, CRLF1, CTHRC1, CYP2S1, DLX3, DMRT2, DNASE1, DRD1, EBF2, EBF4, EDIL3, EEF1A2, EHF, ELAVL3, EPHX3, EPPK1, FAM171A2, FAM184B, FAM43A, FAT3, FBLN2, FBN2, FER1L6, FGF14, FNDC11, FOXD1, FOXI1, FRG2C, FUT2, GALNT9, GCNT3, GDF3, GIPR, GPER1, GPR68, GPR85, HAPLN1, HCAR1, HCAR2, HCAR3, HOXC9, HSD17B2, HTR1F, ICAM5, ITGA10, ITGA2B, KCNJ5, KCNS1, KIF25, KLB, KRT80, KRTCAP3, LAMC2, LGI2, LIPH, LIX1, LOXL4, LY6K, MAFA, MATN3, MCTP1, MELTF, MMRN1, MUC15, NELL1, NIPAL1, NRK, NTM, NYAP1, OLFM2, OSR2, OXGR1, PALM3, PBX4, PCBP3, PCDH7, PDE11A, PFKFB3, PLEKHH2, PMAIP1, PNMT, POPDC1, POU2AF2, POU2F3, PRKG2, PROM1, PROSER2, PROX1, PSCA, PTGER2, PTGES, PTGS1, PTK6, RASD1, RASL10B, RFLNA, RIMS2, RIPOR3, RP1, SALL1, SCARA3, SCGB2A1, SCTR, SEMA4A, SERPINA6, SHISA6, SIAH3, SIM2, SIX2, SLC14A1, SLC14A2, SLC16A5, SLC38A11, SLC4A1, SLC4A11, SLC4A7, SMPD3, SRCIN1, SRRM3, SSTR5, STAP1, STYK1, SULT2B1, SYT10, SYTL5, TACSTD2, TBC1D16, TCHH, TCIM, TFAP2C, TMPRSS13, TRIM29, VAT1L, WNT7B, ZFHX4

Column: mmc6.xlsx-G6_Positive-Names_of_the_transcripts_with_Gi6_0_02
Caption: Table S6
Genes (323): ABAT, ABCC2, ACAD11, ACE2, ACOX2, ACSBG2, ACSM2A, ACY1, ADAMTS16, ADCYAP1, ADH6, ADM2, AGMAT, AKR7A3, ALB, ALDH1B1, ALDH1L1, ALDH4A1, ALDH6A1, ALDOB, AMDHD1, ANPEP, APLNR, APOB, APOC2, APOE, APOM, ASGR2, ASPDH, ASPG, ASS1, ATP2C2, AZGP1, BBOX1, BFSP2, BHMT, C1QL1, C1orf54, C2, C4A, CACNA2D2, CACNB4, CALB1, CAMK2B, CAPN3, CCDC150, CCDC28B, CCKAR, CCL19, CCL21, CDC20B, CDCP1, CDHR2, CDHR5, CEL, CHI3L1, CHST13, CLDN2, CLEC10A, CLEC18A, CLEC18B, CLEC18C, CNDP1, CNTFR, COLEC11, COXFA4L3, CPA3, CPXM2, CR1, CR2, CRABP1, CRB2, CRIP3, CSDC2, CST5, CTSV, CYP17A1, CYP27B1, CYP2C8, CYP4A11, CYP4B1, CYP4F3, CYP8B1, DAPL1, DDC, DDN, DEFB1, DEPDC1B, DEPDC7, DHDH, DIO1, DIO2, DIRAS2, DNAJC12, DPEP1, DPYS, ELOVL4, ENPEP, ERICH4, ESM1, F12, FABP6, FAM135B, FAM151A, FBP1, FBXO40, FCAMR, FCN3, FLT3, FMO1, FMO3, FMO4, FRMD7, FSTL4, FTCD, GATM, GDA, GDF6, GDPD3, GGT1, GGTLC2, GHR, GIPC2, GLDC, GLIS1, GLYAT, GLYATL1, GPC4, GPD1, GPRC6A, GPX3, GREB1, GSTA1, GSTT1, HAO2, HAVCR2, HHATL, HMOX1, HNF4A, HOGA1, HPCAL4, HPGD, HSD17B14, IL17RD, INSRR, IQGAP2, JCHAIN, KCNAB2, KCNIP1, KCNK10, KHK, KIF1A, KL, KLF15, KLHDC7B, KLK1, KLK15, KLK3, KLK4, KLK6, KMO, KY, KYNU, LAMP5, LGALS2, LHFPL4, LIME1, LINGO4, LMX1B, LRFN2, LRRTM1, LTF, MAP7D2, MAPT, MGAM, MGST1, MIOX, MLXIPL, MPP2, MRO, MT1G, MT1H, MT3, MUC6, MYL3, MYO7B, NALCN, NAT8, NECAB2, NELL2, NGEF, NKAIN4, NMRK2, NPHS1, NPL, NRG2, NSG1, NTNG1, OIT3, OLFM4, OLR1, PACSIN1, PAH, PAK5, PAPPA2, PC, PCP4, PCSK1N, PDE3B, PDPN, PDZK1IP1, PEBP4, PFKFB1, PIPOX, PLA2G3, PLA2R1, PLAAT2, PLCD4, PNMA6A, PNPLA1, PNPLA3, POSTN, PPP1R14D, PRLR, PROZ, PSAT1, PSG4, PSG5, PTGDS, PTH1R, PTN, PTPRD, PTPRO, PVALB, PWWP3B, PYY, RAB3IL1, RBP5, RDH12, REN, RENBP, RGS7, RNF183, ROBO2, RTN4RL2, RXFP1, SARDH, SCG3, SDK1, SEMA5A, SERPINC1, SEZ6L, SH3GL2, SHBG, SLC12A3, SLC13A3, SLC16A9, SLC19A3, SLC1A1, SLC22A3, SLC23A1, SLC25A42, SLC26A4, SLC2A5, SLC30A2, SLC34A3, SLC38A3, SLC38A8, SLC39A5, SLC43A1, SLC47A1, SLC4A4, SLC51A, SLC51B, SLC5A12, SLC6A13, SLC6A17, SLC6A2, SLC6A20, SLC7A13, SLC7A7, SLC7A8, SLC7A9, SPAG5, SPP1, STAC, STK32A, STRA6, STRIP2, SUCNR1, SUSD2, SYT6, TARP, TCEAL2, TENM1, TESPA1, TFEC, TMEM150B, TMEM52B, TMEM63C, TMT1B, TPSAB1, TPSB2, TRIM50, TRPM3, TRPM6, TTBK1, TTC36, TTR, UGT1A6, UGT2B7, UPB1, UPP2, USH1C, VNN1, VSIG8, VTN, WSCD2, XPNPEP2, XYLB, ZNF233, ZNHIT2, ZSCAN1
